Gene lists read by software from the paper's tables and supplementary files (Rummagene). Names were converted to human gene symbols, whatever the organism studied; row order is not kept.

Genes (8): RUNX2, BGLAP, CDC25B, EIF3L, PLEKHA6, METTL3, GAPDH, PITX1
Column: SCI2022-6243004.pdf-1-Gene_symbol

Paper: PMC9726269
